Paper: PMC11648256
Source: Rummagene, which extracts columns of genes from supplementary tables. Genes are given as human symbols even where the study used another organism, and not in the table's order.

Column: main.nxml-Table_3-Unnamed_1; mmc4.xlsx-Table_S3_LBW_SNPs_Discoveries-Unnamed_1; mmc5.xlsx-Table_S4_Test_score-Unnamed_1; mmc6.xlsx-Table_S5_Summary_scores-Unnamed_1; mmc7.xlsx-Table_S6_A_Protein_mapping-Table_S6_A_LBW_GWA_Protein_Mapping_provided_by_STRING_12_related_to_Figure_3_and_Figure_4; and 1 more
Genes (31): ANK1, HHEX, CDC123, SLC30A8, G6PC2, C2CD4B, NYAP2, PPARG, TCF7L2, GCK, RREB1, CRY2, TOP1, COBLL1, IGF2BP2, FIGN, SLC17A9, AMT, FBRSL1, IRS1, GRB10, ZHX3, PCSK1, MTHFR, GLP2R, IRX1, LYPLAL1, FTO, SARDH, OASL, PEPD

Column: main.nxml-Table_6-SYMBOL
Genes (5): LYPLAL1, OASL, C2CD4B, SLC17A9, GLP2R

Column: mmc2.xlsx-Table_S1_SNP_Data-Unnamed_1; mmc3.xlsx-Tab_S2_A_Mod_1_SNP-Unnamed_1; mmc3.xlsx-Tab_S2_B_Mod_2_SNP_ETHN-Unnamed_1; mmc3.xlsx-Tab_S2_C_Mod_3_SNP_GDM-Unnamed_1; mmc3.xlsx-Tab_S2_D_Mod_4_SNP_NI-Unnamed_1; and 25 more
Genes (76): ADRA2A, HHEX, ADIPOQ, PDE8B, PDX1, NYAP2, PPP1R3B, PEPD, GCK, DPYSL5, IRS1, WARS1, FTO, MADD, TOP1, IRX1, CUBN, GRB10, CDKAL1, KCNJ11, PPARG, C2CD4A, ARAP1, MAP3K19, CDC123, RBMS1, HNF1B, CILP2, KRTAP5-6, ANK1, WFS1, UBE2E2, MTR, CTRB2, SLC2A2, OASL, PCSK1, DGKB, IGF2BP2, PDGFC, ZHX3, RSPO3, RREB1, QPCTL, BACE2, COBLL1, GCKR, MTNR1B, SLC30A8, PROX1, TET2, IGF1, MTHFR, FBRSL1, G6PC2, KL, FOXA2, FIGN, GLIS3, GLP2R, ABCB11, OR4S1, ANKRD55, CRY2, AMT, SARDH, C2CD4B, CDKN2B, HIP1, ADCY5, GLS2, SLC17A9, LYPLAL1, HKDC1, TCF7L2, FAM13A

Column: mmc7.xlsx-Table_S6_B_Protein_interactions-Table_S6_B_LBW_GWA_Protein_Interations_provided_by_STRING_12_related_to_Figure_3_and_Figure_4; mmc7.xlsx-Table_S6_B_Protein_interactions-Unnamed_1
Genes (30): SARDH, AMT, C2CD4B, IRX1, HHEX, SLC30A8, FIGN, SLC17A9, OASL, NYAP2, TCF7L2, RREB1, GRB10, TOP1, MTHFR, COBLL1, LYPLAL1, FTO, GCK, GLP2R, IGF2BP2, ANK1, IRS1, CRY2, CDC123, PCSK1, ZHX3, PEPD, PPARG, G6PC2

Column: mmc8.xlsx-Table_S7_D_SNP_Genes-Unnamed_7
Genes (32): UBE2E2, TET2, ADCY5, BACE2, PCSK1, IGF1, GIPR, GRB10, RSPO3, FIGN, GLS2, PEPD, MTHFR, ADIPOQ, PDGFC, ANK1, FAM13A, GLP2R, SLC2A2, ARAP1, SPC25, TOP1, PROX1, SLC30A8, MTNR1B, FADS2, KCNJ11, GPSM1, IGF2BP2, GCK, FTO, VPS33B

Column: mmc8.xlsx-Table_S7_D_SNP_Genes-Unnamed_9
Genes (16): HKDC1, RHOA, MIP, YKT6, WARS1, G6PC2, IRS1, FTO, SLC30A8, NKX6-3, C1orf167, PDX1, FADS1, FOXA2, QPCTL, DNLZ

Column: mmc8.xlsx-Table_S7_D_SNP_Genes-Unnamed_19
Genes (48): DGKB, CDKAL1, GLIS3, FTO, C2CD4B, RSPO3, MTR, PEPD, GIPR, RHBDD1, TM6SF2, SLC16A11, IRS1, HKDC1, PDX1, GRB10, ADRA2A, WFS1, BACE2, ARL15, SLC30A8, CRY2, GLS2, CDC123, TET2, CUBN, UBE2E2, HNF1B, PROX1, GLP2R, PDGFC, BCL2, PPP1R3B, IGF2BP2, SLC19A1, SLC2A2, HHEX, ZC3H11B, PPARG, RREB1, WARS1, KL, SPDYE5, IGF1, RBMS1, MTNR1B, FOXA2, PCSK1

Column: mmc8.xlsx-Table_S7_E_SNP_Symbols-Unnamed_3
Genes (40): BCL2, GLIS3, RREB1, HIP1, MTHFR, GLS2, HNF1B, CTRB2, LOC124900868, BACE2, ELP1, SLC17A9, MTNR1B, CUBN, SLC19A1, GCKR, OR4S1, CRY2, MAP3K19, SARDH, ADIPOQ, OASL, MTR, C1orf167, CILP2, TCF7L2, AMT, PPARG, DPYSL5, MADD, ABCB11, KCNQ1, COBLL1, CDKAL1, ZHX3, RBMS1, DNLZ, PRKN, IGF1, ARL15

Column: mmc8.xlsx-Table_S7_E_SNP_Symbols-Unnamed_5
Genes (38): FAM13A, MTHFR, ANK1, CARD9, UBE2E2, HKDC1, IRS1, FADS1, PROX1, NICN1, SPC25, GLP2R, FOXA2, IGF2BP2, FIGN, PDX1, PDGFC, RREB1, MIP, GRB10, GIPR, FTO, GPSM1, QPCTL, VPS33B, KCNJ11, GCK, PDE8B, PEPD, WARS1, G6PC2, ADCY5, SLC30A8, WFS1, TET2, ARAP1, BACE2, TOP1

Column: mmc8.xlsx-Table_S7_E_SNP_Symbols-Unnamed_7
Genes (17): SLC30A8, SLC2A2, DNLZ, MTNR1B, RSPO3, SPRYD4, SNRPD2, RHOA, RHBDD1, NKX6-3, PCSK1, CAST, SLC16A11, YKT6, FADS2, WDR25, SPC25

Column: mmc8.xlsx-Table_S7_F_SNP_Locus-Unnamed_1; mmc8.xlsx-Table_S7_G_SNP_Quality_Control-Unnamed_1
Genes (90): GPSM1, CILP2, OASL, C2CD4B, GIPR, PDGFC, WFS1, CRY2, ADRA2A, KL, MTR, BACE2, SLC30A8, FIGN, PCSK1, FOXA2, DPYSL5, C2CD4A, COBLL1, HIP1, CDC123, PPP1R3B, ARL15, FBRSL1, PDE8B, LYPLAL1, QPCTL, PEPD, BCL2, GLIS3, MADD, ARAP1, YKT6, OR4S1, TOP1, TCF7L2, MAP3K19, RREB1, KRTAP5-6, PDX1, SLC17A9, SLC2A2, IGF1, UBE2E2, PROX1, EPHA3, GCK, PRKN, GLP2R, SLC19A1, DNLZ, GCKR, FTO, ANKRD55, G6PC2, IGF2BP2, GRB10, ANK1, HNF1B, TET2, SARDH, VPS33B, ZHX3, NYAP2, FAM13A, CDKAL1, HHEX, ELP1, MTNR1B, MTHFR, FADS1, DGKB, ADCY5, IRS1, KCNJ11, IRX1, CTRB2, ADIPOQ, GLS2, RSPO3, PPARG, RBMS1, CDKN2B, ABCB11, AMT, WARS1, CUBN, HKDC1, SLC16A11, KCNQ1
